Paper: PMC9935922
Gene lists read by software from the paper's tables and supplementary files (Rummagene). Names were converted to human gene symbols, whatever the organism studied; row order is not kept.

Column: 41419_2023_5666_MOESM7_ESM.xlsx-Table_2-Unnamed_0
Caption: functions and cellular complex terms (REVIGO) (Fig. S4). The list of select proteins (Table **S3**)  Table S3
Genes (20): CTNND1 TLN1 ENG TJP1 KPNB1 CDH5 CTNNBL1 ITGB1 SRC EZR IPO4 RAB5A CTTN ILK PARP1 AXL CTNNB1 VCL ITGA6 CTNNA1
